Paper: PMC7840914
Source: Rummagene, which extracts columns of genes from supplementary tables. Genes are given as human symbols even where the study used another organism, and not in the table's order.

Column: 41467_2021_20902_MOESM10_ESM.xlsx-sFigure4-VANGL1
Genes (5): VANGL2, FZD3, CELSR1, CELSR3, CELSR2
